Paper: PMC3279398
Gene lists read by software from the paper's tables and supplementary files (Rummagene). Names were converted to human gene symbols, whatever the organism studied; row order is not kept.

Column: 716.pdf-1-Unnamed_1
Genes (5): TEX10 SENP3 WDR18 NOL9 PELP1

Column: 716.pdf-4-Unnamed_0
Genes (6): SENP3 RPL26 TEX10 LAS1L NOL9 PELP1

Column: 716.pdf-4-Unnamed_1
Genes (7): LAS1L NPM1 SENP3 PELP1 NOL9 WDR18 TEX10

Column: 716.pdf-6-Unnamed_0
Genes (5): LAS1L TEX10 PELP1 WDR18 NOL9

Column: 716.pdf-15-Unnamed_0
Genes (6): WDR18 LAS1L SENP3 PELP1 TEX10 NOL9

Column: 716.pdf-16-PELP1; 716.pdf-19-PELP1
Genes (6): NPM1 LAS1L NOL9 TEX10 SENP3 WDR18
